Paper: PMC10864350
Source: Rummagene, which extracts columns of genes from supplementary tables. Genes are given as human symbols even where the study used another organism, and not in the table's order.

Column: 41419_2024_6526_MOESM6_ESM.xlsx-Sheet1-Unnamed_1
Genes (829): AAMP, AARS2, ABCB10, ABCD1, ABCD3, ABCE1, ABCF2, ABCF3, ABI2, ACAD11, ACIN1, ACO1, ACOT9, ACSL1, ACSL3, ACSM6, ACTG1, ACTN1, ADAR, ADARB1, ADGRD2, AFG2B, AFG3L2, AGAP1, AGK, AGO1, AGO2, AGPS, AHCTF1, AHCYL1, AIFM1, AKAP8L, ALDH16A1, ALDH18A1, ALDH5A1, ANAPC5, ANAPC7, ANKZF1, ANP32B, ANP32E, ANXA11, AP1G1, AP2A1, AP2B1, API5, ARCN1, ARFGAP2, ARFGAP3, ARHGEF16, ARHGEF18, ARHGEF6, ARIH1, ARIH2, ASCC2, ATAD3B, ATP1A1, ATP2A2, ATP2C1, ATP5F1B, ATP6V0A1, ATP6V1A, BAIAP2L1, BLMH, BRD7, BRIX1, BSN, BYSL, BZW2, CALCOCO1, CALML5, CAMK2A, CANX, CAPN1, CAPN2, CAPRIN1, CAVIN1, CCDC22, CCDC47, CCDC8, CCNT1, CCT2, CCT4, CCT5, CCT6A, CCT6B, CCT7, CCT8, CD2AP, CDC27, CDC45, CDC5L, CDK5RAP3, CDK9, CDKAL1, CDKN2AIP, CDO1, CEP78, CHEK1, CHPF2, CHUK, CILP, CKAP2, CKAP4, CLINT1, CLPB, CLPX, CMAS, CMTR1, CNOT1, CNOT10, CNOT11, CNOT2, CNP, COLGALT1, COPA, COPB1, COPB2, COPG1, COPG2, COQ8A, COX10, CPSF3, CPSF6, CPSF7, CPT1A, CRNKL1, CSDE1, CSK, CSNK2A3, CSTF1, CSTF3, CTNNB1, CTNNBL1, CTNND1, CTPS1, CTTN, CUL1, CUL2, CWF19L1, DAP3, DARS1, DARS2, DBR1, DCTN2, DDOST, DDX1, DDX18, DDX23, DDX27, DDX28, DDX31, DDX39A, DDX47, DDX50, DDX51, DDX55, DDX56, DDX6, DEK, DGKZ, DHX15, DHX40, DHX9, DMBT1, DNAAF5, DNAJA1, DNAJA2, DNAJA3, DNAJB1, DNAJB11, DNAJB12, DNAJC1, DNAJC10, DNAJC11, DNAJC14, DNAJC2, DNAJC21, DNAJC7, DPYSL2, DPYSL3, DRG1, DUS1L, DUS3L, DVL1, DVL3, DYNC1I2, ECD, EDC3, EEF1D, EEFSEC, EHD1, EHD4, EIF2A, EIF2AK2, EIF2B3, EIF2B4, EIF2B5, EIF2D, EIF2S1, EIF2S2, EIF2S3, EIF3B, EIF3C, EIF3D, EIF3E, EIF3F, EIF3G, EIF3H, EIF3I, EIF3L, EIF3M, EIF4B, EIF4G2, ELAC2, ELAVL1, ELP3, ENTPD8, EPAS1, EPB41, EPB41L5, EPS8, ERAL1, ERCC2, ERCC3, ERLIN1, ERLIN2, ESRP1, ESYT2, ETF1, EWSR1, EXD2, EXOC3, EXOC5, EXOC6, EXOC6B, EXOC7, EXOC8, EXOSC10, EXOSC7, EXOSC9, EXT2, EZR, FADS1, FAF2, FAM111B, FAM91A1, FARSA, FARSB, FASTKD1, FASTKD5, FAT4, FBXL18, FBXL19, FECH, FIP1L1, FLT1, FMR1, FRY, FUBP3, FUS, FXR1, FXR2, G3BP1, G3BP2, GATAD2B, GFM1, GIT1, GIT2, GLMN, GLYR1, GMPS, GNE, GNL1, GNL3, GNL3L, GPAM, GRAMD1C, GRIK2, GRK3, GRSF1, GRWD1, GSPT1, GTF2E1, GTF2F1, GTF3C3, GTF3C4, GTF3C5, GTPBP1, GTPBP2, GTPBP4, GTPBP6, GTSE1, GYS1, HACD3, HADHA, HADHB, HAT1, HAUS3, HAUS5, HBA1, HBS1L, HCN1, HDAC1, HEATR3, HECA, HJURP, HNRNPA0, HNRNPA1, HNRNPC, HNRNPH2, HNRNPH3, HNRNPL, HNRNPLL, HNRNPM, HNRNPUL1, HNRNPUL2, HP1BP3, HS2ST1, HSD17B4, HSPA14, HSPA4L, IDH1, IDH2, IFT74, IGF2BP1, IGF2BP2, IGF2BP3, ILF2, ILK, IMMT, IQCB1, IRAK1, JCHAIN, JPH1, KARS1, KBTBD6, KDM4B, KHSRP, KIF2A, KIF3A, KIFAP3, KLC1, KLC2, KPLCE, KPNA1, KPNA2, KPNA3, KPNA4, KPNA6, KPNB1, KPRP, KRT18, LARP4, LARP7, LAS1L, LASP1, LBR, LETM1, LGALS3BP, LIMA1, LMNA, LNPK, LPCAT1, LRCH1, LRCH2, LRCH3, LRRC10B, LRRC40, LRRC41, LRRC47, LRRC8A, LRRIQ1, LSG1, LSM14A, LSM14B, LTV1, LUC7L2, LZTS2, MACF1, MAD1L1, MAGEA8, MAGED1, MAGED2, MAGED4, MAP3K20, MAP4K5, MARK2, MARK3, MARS1, MAT2A, MATR3, MCM4, MCM5, MCM6, MCM7, MCMBP, MELK, MEPCE, METTL13, METTL16, MEX3A, MFN2, MIOS, MOGS, MRE11, MRM3, MRPL4, MRPS22, MRPS27, MRPS31, MRPS9, MSN, MTDH, MTHFD1L, MTIF2, MTMR2, MTPAP, MYEF2, NAA30, NAA35, NAP1L1, NAP1L4, NARS1, NARS2, NCAPH, NCAPH2, NCBP1, NCBP3, NCLN, NDUFS1, NEDD1, NELFA, NELFB, NELFE, NF2, NFS1, NHLRC2, NLRP11, NMD3, NMT1, NOA1, NOB1, NOP53, NOP56, NOP58, NOP9, NSF, NSUN2, NT5DC2, NUB1, NUFIP1, NUFIP2, NUMB, NUP85, NUP93, NVL, NXF1, OPA1, ORC3, OSBPL9, OTUD3, PABPN1, PACSIN3, PAICS, PANK4, PAPOLG, PAPSS1, PAPSS2, PARN, PARP1, PATL1, PATZ1, PCBP1, PCBP2, PDCD2, PDCD4, PDE12, PDIA4, PDIA6, PDK3, PDLIM5, PDLIM7, PDXDC1, PELO, PES1, PEX5, PFKL, PFKP, PHB2, PHF10, PHF2, PHF6, PIGS, PIGT, PIH1D1, PIP5K1B, PKD2L1, PKP2, PKP3, PLEKHH3, PLK1, PLOD1, PLOD3, PLRG1, PLS3, PNPT1, POLA2, POLD2, POLD3, POLDIP3, POLQ, POLR1G, POTEE, PPAT, PPIL4, PPM1G, PPP1CB, PPP1R13B, PPP2R1A, PPP2R2A, PPP2R5D, PRCC, PRIM2, PRKAA1, PRKCA, PRKCD, PRKCI, PRKCZ, PRKDC, PRKRA, PRMT3, PRMT5, PRPF19, PRPF3, PRPF31, PRPF4, PSMB6, PSMC5, PSMD2, PSMD3, PSPC1, PTBP1, PTBP3, PTCD1, PTCD3, PTPN11, PTPN6, PTPRF, PTPRK, PUM3, PURB, PWP1, PYGL, QARS1, RACK1, RAD21, RAD54L, RADX, RALY, RANBP10, RANGAP1, RARS1, RARS2, RBBP4, RBM39, RBM4, RBM45, RBMS1, RBMX, RCC2, RCN1, RECQL, RFC2, RFC3, RFC5, RGPD1, RGS12, RHOT1, RHOT2, RIC8A, RIOK1, RIOK2, RIPK1, RNF214, RNGTT, RPA1, RPAP2, RPAP3, RPL10A, RPL11, RPL12, RPL13, RPL14, RPL17, RPL18, RPL18A, RPL19, RPL27, RPL27A, RPL3, RPL30, RPL32, RPL34, RPL35, RPL38, RPL5, RPL7, RPLP0, RPLP2, RPN1, RPS11, RPS14, RPS15A, RPS16, RPS17, RPS19, RPS20, RPS23, RPS3, RPS6KA1, RPS9, RPSA, RRM1, RRP1B, RSBN1, RSL1D1, RUVBL2, SAMD4A, SAMHD1, SAMM50, SARS1, SBSN, SCFD1, SCYL1, SDHA, SEC63, SEH1L, SEPTIN9, SERBP1, SERPINH1, SET, SF1, SF3B3, SFXN1, SHOC2, SIN3B, SLAIN2, SLC16A1, SLC25A12, SLC25A13, SLC25A24, SLC25A3, SLC27A4, SLC27A5, SLFN11, SLU7, SMARCC1, SMN1, SMPD4, SNRNP70, SNW1, SNX2, SNX9, SPATS2, SPATS2L, SPTLC1, SRP54, SRP68, SRP72, SRPK1, SRPK2, SRPRA, SRSF1, SRSF2, SRSF4, SRSF6, SRSF7, SSRP1, STAT1, STAU1, STAU2, STIP1, STRAP, STRBP, STXBP3, SUPV3L1, SYNCRIP, TADA1, TAF15, TAF5L, TARDBP, TARS1, TARS2, TBC1D15, TBK1, TBL2, TBL3, TCF25, TCP1, TDRD3, TELO2, TES, TET2, TEX10, TFG, TGFBRAP1, THAP4, THOC1, TIMM44, TLE2, TLK2, TNPO1, TNRC6A, TOE1, TOMM70, TOP3B, TOR1AIP1, TP53, TRA2A, TRAF2, TRAF6, TRAFD1, TRAP1, TRIM21, TRIM25, TRIM26, TRIM28, TRIM3, TRIM32, TRIM56, TRIOBP, TRIP4, TRMT1L, TRMT2A, TSHZ2, TSLIG3A, TSLIG3B, TSPYL1, TSR1, TSSK4, TTC13, TTC27, TTC4, TTLL12, TTLL6, TUBA1A, TUBA1C, TUBB2B, TUBB6, TUBG2, TUBGCP2, TUBGCP3, TUFM, TXLNA, TXLNG, U2AF2, UBE3A, UBTF, UCKL1, UFL1, UHRF1, UNC45A, UNK, UPF3B, UQCRC2, URI1, UTP18, UTS2, VAC14, VAV2, VCP, VCPIP1, VIPAS39, VPS16, VPS26A, VPS33A, VPS33B, VPS35, VPS51, VPS52, VPS53, VRK2, WASF2, WBP11, WDR24, WDR26, WDR48, WDR5, WDR6, WDR70, WRNIP1, XAB2, XRCC5, XRCC6, XRN2, YARS2, YBX1, YME1L1, YTHDF2, YY1, YY2, ZC3H14, ZC3H15, ZC3HAV1, ZCCHC3, ZCCHC8, ZFP64, ZFP91, ZFR, ZFYVE1, ZGPAT, ZKSCAN8, ZMYM4, ZNF207, ZNF326, ZNF358, ZNF48, ZNF483, ZNF557, ZNF579, ZNF613, ZNF622, ZNF652, ZNF667, ZNF668, ZNF768, ZNF787, ZRANB2, ZW10

Column: 41419_2024_6526_MOESM7_ESM.xlsx-Sheet1-Unnamed_1
Genes (161): ABCE1, ABHD17A, ARFGAP1, ASNS, ATP5F1A, AZGP1, BLMH, BTBD7, C5AR1, CA12, CAPRIN1, CCT2, CCT3, CCT4, CCT5, CCT6A, CCT7, CCT8, CKAP4, CLPX, CLSPN, COPG1, CSDE1, CSTA, CTPS1, DARS1, DDX1, DDX17, DDX21, DDX3X, DDX5, DNAAF5, EEF1G, EEF2, EFCAB5, EIF2B3, EIF2B4, EIF2S1, EIF2S2, EIF2S3, EIF3D, EIF3E, EIF3I, EIF4A1, EIF4B, EML6, EPAS1, FABP5, FLNA, FUS, FXR1, GEM, H2AC14, HBB, HNRNPA3, HNRNPC, HNRNPD, HNRNPU, HNRNPUL1, HP1BP3, HSP90AB1, HSPA1B, HSPA5, HSPA8, HSPA9, HSPB1, IGF2BP1, IKZF2, ILF3, INPP5E, JCHAIN, KARS1, KHDRBS1, KHSRP, KPNB1, LDHB, LGALS7, LRRC47, LTF, LTV1, MAGED2, MCM3, MCM5, MCM7, MTDH, NARS1, NCAPH, NCKAP1L, NDUFAF7, NDUFS1, NSUN2, NUCLEOLIN, NUMA1, OR4E1, OTUD3, PABPC1, PABPC4, PHGDH, PKM, PLK1, POF1B, PPAT, PPIL4, PPM1G, PPP1CA, PRDX1, PRPF19, PRSS3, PSME4, PTBP1, QARS1, RANGAP1, RARS1, RBBP4, RCC2, RECQL, RNF31, RPL15, RPL3, RPL4, RPL6, RPL8, RPN1, RPSA, RSL1D1, RTCB, S100A9, SBSN, SCGB1D1, SCLT1, SERPINB12, SERPINB3, SFN, SFPQ, SNX9, SP110, SPIN4, SRP72, SRPK1, SRSF5, SVIL, TARDBP, TARS1, TARS2, TCP1, TJAP1, TNPO1, TUBA1B, TUBB, TUBB2A, TUBB4B, TUFM, UNC45A, VIM, VPS35, WRNIP1, XRCC5, YBX3, YTHDF2, ZFP69, ZNF207
